Paper: PMC8956680
Gene lists read by software from the paper's tables and supplementary files (Rummagene). Names were converted to human gene symbols, whatever the organism studied; row order is not kept.

Column: 41598_2022_Article_9207.nxml--Gene_symbol
Caption: cell cycle-related genes, methylation-specific genes and some functionally important genes is given in (Table **4**)  Methylation status of genes related to embryonic development in blastocyst stage cloned embryos relative to IVF counterparts2-cell stagePOU2F1NANOGKLF4TCF3LIN28bTDGF1SALL4DUSP1DUSP6FGF4GRB10PEG10MESTIGF2RMAOAGNASNDNPHLDA2CDKN1CPLAG1ASCL2CASP9BAXBADBCL2L1DFFAFASAPAF1HSPA1APTENMDM2CDK4NPATDNMT1DNMT3ADNMT3BTET1TET2TET3EZH2MBD3YY1TIMP2BMP7AQP9SOD1FGF7IL6G6PDMTPNWNT2DKK3COL4A1TCF7CRABP2PPARAPCGF2MCL1DYSFHDAC8LEF1IFN-τ
Genes (60): CASP9, DUSP1, MEST, PEG10, TIMP2, BAX, EZH2, BMP7, GNAS, NANOG, HSPA1A, TET2, PLAG1, SOD1, MCL1, MBD3, IGF2R, SALL4, BCL2L1, AQP9, APAF1, PTEN, DKK3, COL4A1, CRIPTO, TCF7, PHLDA2, TET3, NPAT, G6PD, DUSP6, CRABP2, FGF7, NDN, DYSF, MDM2, WNT2, BAD, HDAC8, KLF4, CDKN1C, DFFA, DNMT3B, TCF3, GRB10, DNMT3A, MTPN, FGF4, LEF1, MAOA, PCGF2, TET1, PPARA, IL6, CDK4, POU2F1, YY1, DNMT1, ASCL2, FAS

Column: 41598_2022_9207_MOESM1_ESM.xlsx-Supp_table9-Bisulfite_sequencing_PCR_primers
Caption: In the present study, **1**  Supplementary Information
Genes (5): MDM2, IGF2R, COL4A1, TCF7, PEG10
